Gene lists read by software from the paper's tables and supplementary files (Rummagene). Names were converted to human gene symbols, whatever the organism studied; row order is not kept.

Genes (109): ABHD6, ACTBL2, ACTRT3, ANKRA2, ASPH, ATP5MK, CACNG4, CAPZA1, CAPZB, CD8B, CDC42EP5, CNPY3, COQ9, COX6B1, COX7B, COX7C, CTSV, DECR2, DGAT2, DMAC2L, DOLPP1, DYNLL2, FKBP1B, FKBP7, GABARAPL2, GCNT2, GKAP1, GNAS, GNPDA2, GSTA5, HMGN4, HNRNPCL1, HS2ST1, IFITM2, ITM2C, KCNIP2, KLF7, LEF1, LGMN, LMO1, LMO2, MAB21L1, MEST, MLST8, MMD, MOG, MPC1, MRPL10, MRPL15, MRPL2, MRPL30, MRPL51, MRPL53, MRPL57, MRPS24, NAPB, NDUFS8, NR2F1, NUDT10, OTUB1, PCMT1, PCTP, PDLIM1, PEBP1, PGPEP1, PHB1, PHF5A, PMP2, PNP, POFUT1, PPIAL4A, PPM1M, PRKRIP1, PTGR3, PXMP4, RAB7A, RAC1, RASD2, RHOV, RPL36AL, RTP1, SACM1L, SCNM1, SEC11A, SEC11C, SEC61G, SFXN1, SNRNP27, SPRR2F, SPRR2G, SSX3, ST13, ST8SIA1, STOML3, TLE5, TMEM68, TMSB15A, TMSB4Y, TRIM54, TUBAL3, U2AF1L4, UBE2K, UCP3, UGCG, UQCR10, UXS1, VGLL2, ZDHHC3, ZFAND2B
Column: 13104_2014_3411_MOESM2_ESM.xlsx-Sheet2-Protein_Symbol
Caption: ngLOC predicted protein subcellular localizations is described in Figure 1. cDNA was synthesized from HEK-**2**  Additional file 2: Predictions by ngLOC method for proteins without a known subcellular localization. (XLSX 88 KB)

Genes (27): CDC42EP5, CNPY3, DGAT2, DOLPP1, DYNLL2, ICMT, LMO1, LMO2, MMD, MRPL51, MRPL53, NUDT10, PCTP, PEBP1, PGPEP1, PMP2, PPIAL4A, PXMP4, RAB7A, RAC1, RPL36AL, SEC11A, SEC61G, TMSB15A, TMSB4Y, U2AF1L4, ZDHHC3
Column: 13104_2014_Article_3411.nxml--Protein
Caption: proteins in the validation experiments. Our live cell imaging results showed that overall about 8**2**  Experimental validation of ngLOC top second predicted proteins subcellular localizationU2AF1L4CARD17RAC1PCTPPEBP1RPL36ALGST5APCMTPGPEP1PMP2PPIAL4AGABRAPL2MRPL51MRPL53DYNLL2TMSB4YTMSB15APXMP4MMDRAB7ASEC61GDGAT2DOLPP1SEC11ACNPY3LMO1LMO2NUDT10CDC42EP5ZDHHC3

Genes (55): ABHD6, ACTBL2, ACTRT3, ANKRA2, ATP5MK, CACNG4, CAPZA1, CAPZB, CD8B, CDC42EP5, COQ9, COX6B1, COX7B, COX7C, CTSV, DECR2, DMAC2L, DYNLL2, FKBP7, GNAS, IFITM2, ITM2C, KCNIP2, LGMN, MMD, MOG, MPC1, MRPL10, MRPL15, MRPL2, MRPL30, MRPL51, MRPL53, MRPL57, MRPS24, NDUFS8, PDLIM1, PHB1, PNP, PTGR3, PXMP4, RAB7A, RASD2, RHOV, RTP1, SEPTIN3, SFXN1, STOML3, TMEM68, TMSB15A, TMSB4Y, TRIM54, TUBAL3, UCP3, UQCR10
Column: 13104_2014_Article_3411.nxml--Protein_1

Paper: PMC4301851
